Paper: PMC12508482 (part 1 of 2)
Source: Rummagene, which extracts columns of genes from supplementary tables. Genes are given as human symbols even where the study used another organism, and not in the table's order.

Column: 44319_2025_558_MOESM3_ESM.xlsx-Upregulated_genes_EVs-GENE
Genes (1892): ARL5B ST3GAL2 MEI1 GPC5 NFE2L2 KCNE1 WNT10A PTGDR EML4 STEAP1 TCHH SELENOI METTL21A HNMT CSTF3 NUP188 RBM19 GBP5 CSRNP1 SALL4 ARHGAP20 GPRC5A CXCL5 MTMR14 SPAG9 SMN2 LCP1 FOSL1 KCNMB1 PPP2CB GBA3 HILPDA CEACAM1 CCND2 IL2RA SEMA7A PHLPP1 AANAT DNAJB9 PNPLA1 RAB38 SPMIP3 G0S2 DDX21 SSC5D WARS1 TEX10 FOXM1 MANF CPD GPC1 NUP58 MAP1LC3A CD70 NOC3L CANT1 HS3ST3A1 EYA4 KLLN OPTN AGO2 HSPA5 OSBPL8 FASTKD4 ZSWIM4 TMEM165 TP53BP2 ATP2C1 TMEM120A BAALC COL24A1 AOC2 TXNDC5 MAP2K1 PNPT1 HDGF DNTTIP2 CLEC12B DMXL2 MET TDRKH IARS1 SUSD6 STOML1 MAK16 ALDH1B1 SHROOM3 PSAT1 SRP19 LHFPL6 CAVIN4 TNFAIP2 FSCN1 STK26 ARAP2 GGH TMPRSS13 CLIC2 RNF223 CXCL2 TCF7L2 GOLGA7 NTRK1 EIF2S1 PTAFR FPR2 ST3GAL4 ACSL4 MCL1 LPAR4 GSTO2 CHIT1 EXT1 FSD1L IL15 NAT10 DNAJA1 MRPL52 SERPIND1 SLC32A1 EPHX1 UTP4 MAP3K4 TSC22D1 NFAT5 MAP4K4 ESF1 HYCC1 ZNRD2 EBF1 PTPRJ C22orf42 SIPA1L1 ANKRD12 HLA-DOB FAM186B CAMK1G GOLT1B SIGLEC6 MRPS24 PKIG BCL2L1 TOMM70 IL6 COXFA4L3 CREG1 TBC1D12 PPP1R17 SYNPO MAP3K8 TSPAN14 MASTL SDF4 STAT5A AQP3 LIF SPRY1 UBE2QL1 C1orf115 GPX3 MAD2L2 SBNO2 ERC2 PELI1 SLC7A7 POMZP3 ECE1 DMPK STAT4 ATP1B3 CFAP70 KCNA5 ALKBH2 SFPQ CYP19A1 SMARCA1 TNFRSF1B SMCO4 FABP3 F3 IL24 UBE2Z DENND5A GGT5 LMLN DUSP1 OSGIN2 COA1 UAP1 TMEM120B CBARP PSMD11 GLA TRAPPC2B MVD CCL4 PRRC2C FNBP1 AMOTL2 BEST1 ALPK2 SEMA3C RIF1 NFKB1 MAS1 SERPINE2 CENPU PLCB4 MREG IL36B ADORA2B IL1R1 NFKBIB PMM2 ENTPD2 PLK3 COPG1 CLINT1 BCL2 DDX31 TNNI1 SLC30A4-AS1 CCNL1 WNK2 BTG3 PTGER3 SNRPD1 IGFBP4 SLC30A7 ARL8B MAP3K5 SLC43A3 BEND3 STEAP4 HSPA12A TSR1 F2RL2 GJA1 GNG12 DOT1L LYSMD3 EI24 PIGV NFE2L3 EIF2B5 KRT5 RABGEF1 BMAL2 LPP DUSP16 FICD GJA3 CLEC4E RNF19B CPAMD8 PDSS1 TFRC ABCA6 IL36RN ADRA2B COL4A2 IL12RB2 ANTXR2 TMEM123 HIVEP2 MED13 CXCL1 SYNGAP1 MIS12 TNIP2 MAGI3 CCL15 GCLM TREM1 VWA8 RETREG1 TNFRSF4 TIPIN ATP2B1 SLC25A48 ANO5 NTN1 GCSAML RPA4 PGM3 RCAN2 FGF18 SUCNR1 SMIM3 GRAMD1A EMILIN2 CCNJL TMOD1 IQGAP2 TMEM255A COLGALT2 NEDD4 RIPK2 ASNS DNAJB6 NFKBIA PRKCH CXorf65 ZNF460 TXNRD1 CLEC2D IRAK2 TGFA ALG2 SOCS2 ZNF319 CYB561 ZC3H11A EEF1AKMT3 NBL1 PLGRKT PHLDB1 BAIAP2L1 FNIP2 ZFX AIMP2 CD83 ARHGEF2 NOP14 CEMIP HOXA5 ATF7IP TXLNA SLC22A1 PNRC1 PBX4 GPR108 MYH15 SDC4 CHRNE NTRK2 TRPA1 MORF4L2 EGR1 SLC2A6 PTPN2 EAF1 DRC9 PROZ DGKG DNAJB5 SPAG5 SRP68 RELB ABCA10 FAM110B KRT81 NEU4 BORCS5 TICAM1 FAAH2 GDF11 TSPAN33 GPR31 CFAP91 PPRC1 C17orf107 CFAP46 LTA MSC MRPL12 FBXO44 AOX1 PIK3AP1 NWD2 SLC12A3 ADM2 CASP7 VNN1 EIF2S2 EYA3 SBDS SPACA6 PXDC1 CPEB4 NOP2 IPPK IL10RA NUDT10 ACOD1 IFIH1 CPXM1 HSPD1 WASF3 RAD21 CNTLN DLD TNFSF15 SLC25A34 TPRA1 CACHD1 CLASP2 SERPINA9 ABHD17C HEY1 VASP IL10 PES1 ADAD2 FGF2 RND1 XIRP1 GADD45B SLC33A1 GFPT2 CLEC4D UBC IFNAR2 IL19 BCL6B PLAU HMGCS1 CTSL PPP1R15B RPF2 UGCG ATG7 CSF1 ARHGEF5 PLA2G4A MB21D2 EIF3B VNN2 GRAMD2B KLB OSGIN1 NTRK3 WDR4 BCL2A1 CDC42EP3 ACSL5 SMN1 PLPP1 TRIP10 INSM1 SLC12A8 CRIM1 ABCB5 CD48 TRAF1 SLC25A32 NQO1 IL18RAP GPR171 MGAM NBN N4BP1 PPA1 CEBPB MYO10 ELOA ADTRP LRRC59 IL23A LIN54 NRP2 ARFRP1 PDCD1LG2 RARRES1 DYRK3 RRAD BTG1 EPGN THBS1 ADAMDEC1 EIF2AK3 NXT2 NUS1 PLD1 LYPD3 GNG4 NRARP ITPKC NKAPL PREX2 DHX15 RAP1B NBPF8 PIR EHD1 NBPF26 FOXO3 IRF8 APBB2 CDKN2A CRACD MCTS2 FTH1 PRPF3 SNN WT1 LRRC8B AK8 SRPRA AMPD3 CALCRL TMEM132A RASSF8 TLCD1 ADRM1 TTLL10 ADGRA2 ADAMTS14 EHF CHI3L2 ZBTB7C STIP1 BANP TRAF3IP2 TDP2 CCL18 MUCL1 RASGEF1B DGKH GSDME E2F3 EZH2 PSMD12 ZBTB32 SHISAL1 SLC12A7 TMEM237 ZNF222 NBPF9 CELF1 LAMP3 GADD45A MMP7 LAD1 DESI1 LARP6 SNIP1 LRG1 SEC23B IL32 METTL9 HAS1 SAR1A FARSB CRADD MN1 UTP3 IL7 GCNT7 ETV3 IPO5 MYDGF PSMA6 PNO1 ZNF202 SAP30BP RRP15 IL18 MAP2K3 TMEFF1 TTLL4 ITGB8 RAP2C MAP1LC3C KCNK5 PLD6 HLX CACNB2 KCNE5 RPGR DCUN1D3 HES1 UTP25 ASAP1 APCDD1 GLI3 DUSP4 PYGM GEM NEDD4L PURB CLCF1 MANEAL MACC1 SLCO4A1 GRINA ATP1B1 JAM2 TNFSF11 KCNH4 NDUFAF2 PPP1R3B IGLON5 ABL2 GMEB2 CCL13 ADAMTS1 HEATR1 SGPP2 EBLN2 RIPOR3 PSTPIP2 FAR2 SEC61G AKR1B1 LRIG1 TNFSF8 CGNL1 MYBBP1A ZBTB10 RIN2 TRMT6 PIM1 RGPD2 DUSP5 TRIM36 CCL7 FNDC3B BHLHE40 GM2A NOP58 CISH LAMB1 TMEM138 OR5B21 IL27 FAM124A SEL1L3 GSTM3 NINJ1 ADAM19 OAZ2 HELZ2 OASL DCP1A ELOVL5 FBXO2 MSTO1 DENND4A MORN3 MPZL1 EIF5AL1 RUNX1 CCT4 IL1B SLC16A6 SLC26A9 PLSCR1 CYP7B1 SUMO4 VGF SLPI CITED4 ERBIN POU2F2 CPLX1 DPH2 TNIP1 MTRR SLC2A3 PDE4DIP DOLK TOM1 OR2B11 CFB DNAJA4 PTGER2 AKT3 USP14 DMD HSP90AB1 SH3BP5 BHLHE41 SERPINB7 CCNB1 ICAM1 ITGA6 MINDY4 TMEM54 RHEB ZC3HAV1 CCDC86 SERPINB1 ETS2 SCUBE2 LCP2 ACAT2 SNAI1 ZNF805 B3GALT6 XCL1 TAB3 PRG4 AMMECR1L ADAM11 TUBB6 TNFRSF8 SYNGR3 HIVEP3 SORBS1 TVP23B TPPP SYT17 HIF1A VAV1 DEPP1 CD44 CAV1 P2RX4 SMG9 EGR4 WIZ CH25H PTGIR SOCS1 ESPL1 FKTN IL17RB PLEKHA4 SPRED2 AMZ1 RAC2 ITGB1BP2 CFLAR SRGAP3 SLC8A3 TAF13 SLC6A12 GCNT4 CCSER2 PCDHGB5 ADGRE1 RAB21 NPLOC4 CEP135 SMIM35 CREM RHOBTB3 CYB561A3 NOC2L MYO1A AMIGO2 NAB1 AKR1C1 SLAMF7 ELK1 ZNF462 SEC22B FAIM AK6 RASSF6 MIS18A BOP1 TAF4B EIF1 STON2 KDM5B SRFBP1 TTC39A SPSB1 FOCAD MTHFS ANKRD36 TFB2M NIPAL4 SLC20A1 HTR7 NOC4L RIOX1 CSTB TREML4 DNAJB4 PSMD14 LAMA1 GPR17 KL CCNT1 KDM6B SCG3 IGSF3 EMD PLA1A GPATCH4 PPP1R15A NSUN2 UBLCP1 HYOU1 RRP12 VILL MAFF DTX2 E2F6 CDC42BPG HEATR6 FJX1 B3GNT7 CWC25 AK4 TIFA CCT2 CD80 SOD2 ARHGAP29 PADI2 CCL23 LYRM4 PDE8A HES4 ST6GALNAC2 ROS1 IGF2 MYEOV PPP1R16B NIPA1 SBSN RHOQ TNFSF9 RRN3 ADGRE2 CA2 RPL36AL RRS1 PRG2 NFKB2 PI3 ERN1 ATF7IP2 IRX5 ADNP2 EMG1 CTPS1 KLHL27 IFNG REN DDX56 CSF2 LITAF ATXN7L1 GPBP1 NDP ARHGAP42 RBKS MYBPC3 NAV3 ZKSCAN8 SMOX FERMT2 HMGA2 BCL6 RTN2 GFRA1 SEC14L2 NR3C1 HSPA1A SRSF12 CCL1 TRAF4 GAB2 LONRF2 PEAK1 SRM IFITM1 GYS1 ZBTB17 IL1A RNASEH1 ATP10B ELOVL7 UBE2D1 NBPF15 NECAP1 CYP11A1 POLD2 FDX1 PSMD5 PRR16 FFAR3 SH2D2A AKR1C2 SPATC1 SMIM30 GP1BA SLC39A8 TNFAIP3 UXS1 PCID2 ZC3H18 TVP23A MOB3B NOL7 MT1F ASTL RAB1A SAMD14 NPFFR1 EPHA2 GPAT4 SIGLEC15 MRTO4 CD274 TTC27 HNRNPC PPIF NME8 FKRP PDGFB NDFIP2 WDR1 RHCG IL2RG NID1 ANKRD66 RAB33A SRC TNFAIP8 DUSP8 RAB20 MAP7 KDR NIFK TFPI2 RFFL SCN1B RASSF4 RAB5A UBE2N MFSD2A HLA-DRA JAK3 RFTN1 NEMP1 SIAH2 MAP3K20 EIF1AX PFDN2 FKBP5 FHIP1A BCL3 DDIT4 NABP1 PTEN CGN IL11 B3GNT4 FAHD2B METTL1 PAXIP1 STK17A BIRC3 POLR1C RHNO1 ENPP3 GNG2 IL4R SSTR3 MCTP2 LAMB3 OLIG1 C11orf96 CHRNB2 CTU2 TEAD1 PRKAR1B DLL1 SLC9B2 NR1D1 RGL4 C3orf52 RNF144B NAV2 HS3ST3B1 ATG101 CDK17 SLC2A14 CHEK1 SPHK1 OPN3 RUBCNL PNPLA8 RAPGEF2 FAM3C GORASP2 MGAT2 PIP5K1A MAFG HSD11B1 BCL2L14 ABCF1 SESTD1 PI4K2B PDGFA CD276 E2F7 EFNA5 CHST7 CARMIL3 C12orf75 COX17 EOGT PRDX1 GINS4 NOL6 FLT1 ABCE1 TEX14 DNAJC25 GCH1 PRPF40B GPR137B HSP90AA1 GPD1 GLS NBPF19 CYRIA STARD3NL CPM MT2A CD59 MCRIP1 TPM4 EIF5 IFRD2 HIVEP1 PP2D1 INSIG1 PILRA P2RY2 COG3 GXYLT2 ZFYVE16 DYNLT4 ITK ADM TNFRSF9 C1orf21 CAMK2A LAMA5 TRIM25 RAB12 IFRD1 TAMALIN BACH1 TMEM44 IRF7 SPATA31G1 CD40 JAG1 CCL5 PDCD1 C1QTNF1 CCNE2 RIGI TIMM17A DDX60L PPP1R27 BRCA2 URB1 BCL2L11 TRAF2 SEC61B USP12 CES1 SELENOS LSS COPS4 GJB2 SLC3A2 TAF7 ATP9A DDIT4L SERPINB9 YRDC LIMA1 ARC TIMM23B HSPA9 SFR1 SLC16A1 BTBD19 ANXA5 JUNB NCMAP RIPOR2 TIMP1 YES1 TREH SRF ZFAND2A EID3 IL13 WNT5B TLNRD1 EARS2 ZC3H12A EDN1 FAM222A HSPA4L DUSP2 NCR3LG1 CYB5D1 MARK3 HSPH1 ATP13A3 SCML1 LAMA2 CREBL2 PSMD7 ADA CD69 NLRP3 ANKRD1 ACVR2A TMEM26 SMS SCARF1 MGLL RNF157 DNAI2 FNDC4 PTGS2 CEP170B KLF4 ADAM17 TXLNB MAGOHB PIM2 HSPE1 FMO5 BLVRA KCNA3 FOSL2 IL20 ZDHHC11 ZNF587B DHX58 EIF4G1 OSBP SLC39A14 SHD PITPNB CD82 BCL11A C2orf92 ANKRD18A PIM3 MT1E PHACTR1 SRGN TOMM40 TRMT10C LTB SNX22 CKAP2L TAS2R38 MYO1G CHAC1 HECW2 TAFA2 JCAD CACNB3 HIP1 KLHL12 TRMT61A NIP7 ZC3H12C HERC6 SAMSN1 CRYM KCNJ2 HUWE1 INHBA CLDN1 KCNJ14 CCRL2 HAS2 AAR2 TMCC2 UBE2E2 PTGES3L EBNA1BP2 AGPAT4 TNFRSF18 LILRA1 ARRDC4 LILRB1 XKR7 MT1G CCL3L3 RHBDF1 PTGDS MAPK6 NOL3 TXN CDC42EP2 NDEL1 ZDHHC9 TMEM63B SNAPC1 THAP2 PCDH9 RHOU SIK3 PTS SLC35F3 MTF1 MLLT6 OSM TAPBP CNKSR3 LAG3 SLC7A2 SAMD8 CTNND2 ELL2 CCL3 PTPN7 TMEM185B GK MTHFD2L NAF1 BRSK2 FCHSD2 GOLGA4 ELOC TANK EREG VPS37C ENDOG TTYH2 CDR2 SRI HNF1B GBP3 SSTR2 FFAR2 DMWD NUP98 GNL3 MS4A7 TJP2 MAOA IL12A PDIA6 DYNLT3 SGTB BZW1 B4GALT1 CD55 LRP6 TBC1D2B PRR22 DDAH1 MUC1 GPR132 ATP6V1C2 FBXO6 OLFM2 MAPK11 ULBP2 TNNT2 NEURL1 ATP6V1H LEKR1 MAMLD1 PDE4B TNIK NME1 TCF7L1 FRMD6 GYPC RPS6KA6 NAMPT HPD CD200 NFATC1 REL CXCL13 RTL3 ASAP2 CEP170 SMG7 IFIT5 MYO1B ZC3H11D PDE12 PUM3 TBC1D30 CASP4 ABCA1 FBXO30 MRC1 RAB10 HOMER1 URGCP UTP20 CCR7 EDARADD STARD4 SPTY2D1 PELO HIC1 GSAP IL15RA XCL2 WARS2 RIT1 AOC3 IL36G SLC27A2 MMP1 GPRC5C IFT57 CCL19 TBK1 N4BP3 SERPINB2 NOB1 NLE1 TTC4 CUL4A TMEM217 TKFC GPR141 OAZ3 STX11 DDR2 NIBAN1 HMSD MBTPS2 BET1 PPFIBP1 IKBKE PRKAG3 RXFP1 CD38 MCTP1 DKK2 PDGFRL ARCN1 PRR5 CLUH FYCO1 TTPAL CTSC LRP12 HRH1 BATF EPM2AIP1 SEMA3A ZNF121 SHMT2 ACHE ATP6V1E2 DNAI3 RASL11A TP53INP2 PLCE1 VCP HHLA2 PRDX4 NOCT CCL22 OXSR1 SAMD4B STRIP2 RBM17 MAGI2 CADM4 PPP4R4 AGRN CKB SOCS3 ZNFX1 TLCD3A ZXDA S100A12 SMYD5 CHST2 ENPP4 DHX37 KMO PDIA5 SFMBT2 ST3GAL1 ZNF274 CLIC4 RCN1 EGR3 SESN2 SYNPO2 TMED6 TUBB LAMC2 ACO1 NKD2 NAP1L5 SDF2L1 PANX1 GRWD1 DLL4 F8 GBP2 SCNN1D BYSL PMAIP1 HDAC9 PALM2AKAP2 GPR85 IL18R1 GPC3 ISG15 SAMTOR UTP14A YARS1 NUMB TRIM16 ACE TTC32 NAA15 ZHX2 SH2D3A APCDD1L IPO4 LIMK2 FFAR1 NSUN6 PLEK ZNF140 CSTA CA12 ILF2 IFNB1 GP5 ADGRV1 PDPN IL12B NFKBIZ RDX DDX60 FERMT3 PLXNA1 ARHGDIA C1QBP OTUD1 ABCA9 BHLHE22 CDKN1A PPP3CC PAG1 CEBPZ NBPF20 PTPN1 PLEKHM3 RPL22L1 IL7R TFAP2A ROR1 EFNB2 RET RAN ENTPD7 PDE7A BCAS1 CCL2 ZBTB43 DOCK3 CLEC1B PCDHGB7 PYCR1 NRXN2 HCAR2 OTUD4 PLEKHF2 GPR68 TALDO1 CCL20 SLC1A2 LYRM1 TNF PPM1N NCK2 PTP4A1 BATF3 FEZ1 TSPAN13 SVEP1 PKD1L1 IRAK3 B4GALT5 HSPA13 NKX3-1 IL1RN ALOX15B SERPINA1 ANGPTL4 CFAP43 CXCL14 DPP4 TAF1C TNFRSF10B SLC7A11 SGO1 SLC7A1 GMPPB DNAAF1 CSRP2 ATF4 CCDC117 SGIP1 DNAJC3 FZD6 CILP2 CYCS SREBF2 TNFRSF11B PDCD11 ARHGAP31 CLEC6A NSUN3 GAR1 CSF3 SERPINB8 AZIN1 CCM2L PTGES DNASE1L3 ZNF598 GLIS3 MAP1A PDGFRA DRAXIN CCL4L2 ARID5B ROBO1 MEP1A RGS16 SVIL ZFHX2 C1orf122 DLST TAB2 CDC6 DIXDC1 GCKR CLGN KITLG UBE2E1 NPTX2 HCCS SNX10 YJEFN3 GPR157 SELENOK UGP2 C3 RNF185 GTF3C6 RALGAPA2 RHEBL1 CFAP58 ETF1 DEPDC1B MISFA TMEM88 IL17C SLC25A28 IGFN1 PARD6G RHOH CXCL8 IL36A ADCY9 MRPL15 PPIL1 ZNRF3 FRMD7 AREG PATL2 MT1X ID2 RYBP TEKT5 MMP14 CYP3A5 GADD45G PSD STT3A CYB5R2 PEX7 SPAG1 CCNA1 POLR1F ANKRD33B SLC24A1 PUS1 LRP11 PINX1 PDE1C TSLP PHLDA2 ETV3L NMNAT3 SAV1 ISG20 MARCKS ORAI1 PSD3 SLC41A2 TNFAIP6 SLC35B1 DRAM1 POLR3D CXCR1 WTAP MCOLN3 ZP3 GFPT1 TPD52 STX12 CHDH BID DAPK1 KCNN1 TRA2A PKNOX1 TRA2B ANKRD16 SINHCAF BEND5 SNX8 SLC1A3 EBF4 HCAR3 APOM MCOLN2 PLA2G7 RCL1 HCK TNC MYRIP ATAD3B COL5A3 FH MDM2 KCNH8 SLC35F5 REXO1 TASOR2 AMN PLPP3 SOS1 GPR84 TARS1 IMP4 P2RX7 AEN CCND1 LYN ARFGAP3 CEMIP2 TGS1 PLAT GSR HYPK RNF145 OGFRL1 SIGLECL1 S100A3 UBR4 SLC9B1 NR4A3 PFKFB3 LPCAT1 CYBA CDH1 CNIH3 AQP9 ANKLE2 ZNF697 DENND3 EIF5A GATA2 XBP1 TNFRSF6B POFUT1 P2RY14 SLC9A8 MFHAS1 F10 VASH2 PLAUR FAM20A DOHH GPR55 PLK2 RXFP4 ETV5 SRXN1 TM4SF1 MLH1 HCAR1 ENTHD1 NCCRP1 VARS2 ADORA2A CHI3L1 IGSF6 URB2 OLIG2 ZPR1 UBTD2 DTNA LILRA5 LNX1 SLC7A5 GGT1 EIF1B NANOS1 SURF4 SNX9 ADPRH BASP1 BZW2 PARP10 RILPL2 COBLL1 PAICS ENPP2 SLC4A10 CDK1 RPUSD4 ARK2C TBC1D9 PM20D2 UPP1 ISOC1 COQ10B IDO1 CBR3 GTPBP4 CDK4 SRPRB SLAMF1 C2CD4A TRIB3 IFNGR2 PSMA3 D2HGDH ARF1 USP13 KCNN4 ST8SIA1 SLFN5 PLAGL2 PSEN1 AIFM2 PRDM8 CDC37 PLAC8 LAMA3 KLF5 GEMIN4 PDE6H FOXP1 ACSL1 SMTN UPB1 COL1A2 GBP1 LSMEM1 IDO2 MTHFD2 GPR107 PGCKA1 NDUFV2 IER5 STAP1 SLC10A1 WNT5A NFKBID RASGRP1 PTGER4 BIRC2 GDI1 CFAP99 CTHRC1 SRGAP1 CYP27B1 MMP10 TNFRSF21 CXCL3 IFT56 CLEC12A TWNK IL4I1 PPP4R2 PVR MRPL14 TMEM106A SMPDL3A RRP1 STRN3 POLR1A DEGS1 WDR43 RAPSN KYNU PTX3 SLC15A3 SYNM C2CD4B CASP5 ANXA7 DLC1 FCAMR NEURL3 MCRIP2 HPN PHF19 IVNS1ABP PKN3 PTGR1 UBB PTTG1 TDRD6 MC1R GZMB NR5A2 IER3 RELA KNDC1 ANKRD37 SLC35G1 CDKN2B GMEB1 SHF DNPH1 LRRC32 CCDC59 SEC61A1 UFM1 GNG10 RHOF BTG2 TNIP3 ABTB2 GPR174 ITGA1 RCSD1 CXCL6 FAM184A PTP4A3 SEC24A CCNT2 MCCC2 TMEM39A IRGM COL6A2 KANK1 COL17A1 AGK SH3PXD2B MCF2L2 SLC30A4 MTFR2 STEAP3 ERICH3 PTPN12 ZNF267 FAM177A1 IL33R FOXD4L1 NUFIP1 TIAM2 CCL17 EXOSC4 AGAP6 LRIF1 NOLC1 ANO9 C5orf58 SLC25A12 EBI3 MINDY3 IBTK TBC1D7 POPDC2 SLC11A2 VARS1 NPTX1 NOP16 MSANTD3

Column: 44319_2025_558_MOESM3_ESM.xlsx-Downregulated_genes_EVs-GENE
Genes (1962): EPHB2 PLXND1 ACOX2 TMEM97 KANK2 RBM44 UTF1 GGA2 HDAC5 ARAP3 DENND5B ULK1 RBMS2 LPAR5 HDDC3 PCGF6 TRIOBP GOLM1 SNX33 AGTPBP1 VDR STRBP SLC8B1 KIF1C NXPE3 SLC35D2 LY9 DRC12 TMEM141 HAVCR2 CDIN1 MTCL2 FZD2 FANCB ZNF605 PLA2G15 KIAA1614 MARCKSL1 TMIGD3 PLIN3 HVCN1 CNNM3 CRYZL1 ZNF768 KLHDC8B NCF4 KIF13A ALAD ACSF2 C21orf58 CTSK SMOC1 CEP295NL EEPD1 ZHX3 FHAD1 LRP5 BCORL1 DNAAF9 SDC1 NHSL3 ENTREP3 ADAM15 KCTD15 MLXIPL MIIP CXCR2 ABCD1 E2F2 PICK1 GPCPD1 HSD17B13 DOCK11 CD1D HPF1 PAK1 SLC35A1 MARCHF2 KIF3C NCKIPSD HINT3 GDE1 HYAL1 LAT2 TST CERKL PCYOX1 TIGD2 CASTOR2 PLB1 RASA4B CALCOCO1 JUP CXCR4 CLMB FCGR1A TRIM8 SLC25A35 APOE NAPEPLD CORO1B AGO4 ZFP36L2 SAP130 TMC6 ANXA1 SSH3 CCR1 MTUS1 CHLSN KRABD3 ZNF710 SLC35E4 MYO1F PLXDC2 SLC46A3 DOP1B PAQR4 KIAA1958 INPP4A USP21 C2CD2L DNASE2 AXL EXD2 CIZ1 PCNA TCP11L2 GNA11 ANKS1A ZNF117 S1PR4 FANCE PPFIA4 PIP4P2 ERCC2 GAL3ST4 IQCE MLLT10 ARHGAP35 FOS DLEU7 PELI3 INPP5D TEX264 PPM1M A4GALT DACT1 SERPING1 EMC10 CEBPA CYP24A1 NDRG3 IGF1R ARHGAP6 C16orf86 KCNK6 RNF135 NOD2 MNDA LRRK1 SRGAP2C BLVRB SERPINF1 ANOS1 LGALS2 PTPA GIMAP1 AR AVPI1 WDFY2 TMEM67 BLTP1 SOWAHD ABCC3 PPOX PHETA1 OPRL1 ZNF740 VASH1 ABCG1 PTGFRN TRAIP SORL1 MARVELD1 ZCCHC24 PPP1R21 ARID1B SFXN5 ZWINT NFS1 TIGD3 PPARA TENT5A NUP43 ANO8 INPP5F L3MBTL3 SLC16A13 PER1 DNASE1 ACAD8 ITPKA CEP152 MGME1 DPEP2 TBC1D2 RRAS AKIP1 ATOSA CD109 VAMP8 LIPM CD86 MIS18BP1 SNX30 ZMAT5 STX10 UBTF TMEM86A NCAPG2 IRF3 HPSE SPATC1L TFEB MEX3B PPP1R13L UBE4B JMY FRAT1 OLFML2B CAVIN3 DSC2 FAM89B PHKB SLC25A19 NFIX SESN1 HCRTR1 CD1C NCAPG TUBG2 NECAB3 MRO SAMD1 NCKAP1L CYTL1 SLC46A1 CXXC5 PEX1 THEM6 ECH1 LYNX1 SPATA12 IL1R2 ASGR2 ERLN ID3 FRAT2 RIDA TGFBR2 RASAL3 CEP85 FAM20C WDTC1 BIN1 LIMD1 RXRA PDE3B CORO1C ATPAF2 MAZ SLC37A4 NLRP1 WDR70 SH3RF1 SPOPL SH2D3C OAF HS3ST2 NMRAL1 SPA17 ZNF487 B3GLCT USP51 CCDC88C MAN1B1 RPS27L LRRC45 ZG16B ZNF90 REEP4 MIEF2 PROCA1 SLC12A4 BBS5 ACADS LGALS9 SNX20 SNCA IFITM10 SLC9A6 NHLRC3 AKAP7 ZNF362 ALDH5A1 ALDH16A1 SORT1 MYCN TMEM51 CAMK1 VPS50 PPP1R16A FANCL ANXA4 PLBD2 PHAF1 IRF2BP2 ADCY7 PAQR7 BIN2 EPHX3 SLC31A1 ADAMTSL4 PPARGC1B LRRK2 KCNE3 DTX1 ENKD1 OMG ZNF391 H4C5 CDR2L PTDSS2 GLT8D1 ODAD3 NDUFB10 PIAS2 BTBD8 FAAP24 CEACAM21 TRAF3IP3 CD14 KCNK13 XRCC1 CLDN7 ZSWIM9 NCBP3 AGO1 SAP30L ADAT3 DFFB GAS2L1 NPL TREM2 FAM117B STK32C PCNT SIGIRR NPR3 B3GALNT1 CACNB1 RNASE4 KATNB1 ST6GALNAC6 TMEM163 HTRA1 SLC19A1 PLBD1 POMGNT2 ATP6V0E2 FARP1 CD36 PLCD3 SMAD9 PRCP NOTCH4 MAST1 UBTD1 ABHD12 METTL17 CEACAM4 ABHD18 TRABD SWSAP1 CX3CR1 MYCL CLEC2B HTT UAP1L1 ZNF625 FNDC10 ITM2B LRRC4 TMEM150A PTGS1 POLG2 CAT DENND1B FOXO1 CCSAP CBFA2T2 TRPS1 POLB ANKRD13B CEBPE CLDN23 SUCLG2 F2RL1 ARHGEF40 GPR160 TRPV1 SMC2 FN3KRP TCEAL1 SLITRK5 GLCE ARHGAP18 SLCO2B1 NAAA ITFG1 ZMYND10 PCOLCE FAM174A GPX7 IMPG2 SLC29A4 ANG GCNT1 ADGRG6 GLB1L USP3 STK38L EPS8 ZNF524 SYNGR1 KDM3A ARHGAP26 OPRD1 C6orf136 UQCC5 CALML4 NHS DEF8 ZYG11B CFAP251 DEPDC5 RITA1 STX8 CD300LB MAP3K12 LAMB2 SIRPB1 PACS1 OPHN1 MMP2 C2orf81 TESC DYSF GAA AGPAT2 ARHGAP19 TRIM65 PDE2A MTMR11 C1GALT1C1 ZNF296 PRX TLR1 IL27RA IFT22 SRRM3 PINK1 SPIN4 REV3L CELSR3 CCHCR1 TRIM47 RGMA NFIC VGLL4 CAPN1 ENHO KRABD2 OTOA ZDHHC2 BMPR2 RCBTB2 CCDC40 SLX4 GRAMD4 TRIM58 GALM ZNF516 GPX1 CRHBP EIF4E3 PPIP5K2 FAM53A PROX2 SUOX PLPPR2 BARD1 STRADA STARD9 CLDN14 DAB2IP TNFSF12 ZNF74 ZNF446 POLD1 OGG1 MNT ELK3 CPT1A PLXNB2 TMEM119 KLF1 CACNA1G NUDT16L1 FABP5 TAF6 NLRX1 NFXL1 MEF2C RAP1GDS1 COQ8A ALG6 LRRC1 CAMKMT ARRDC5 NPRL2 DOCK8 LYZ MTA3 PHF21A ZBTB44 ICA1 MEF2A TGFBI MYCBP NECTIN4 MAPK13 FBP1 LGMN LSM4 NTPCR ASF1B ACOT11 HOMER3 NYNRIN SYNE3 RAP1GAP2 AMDHD1 JAML ANGEL1 NAIP IFFO1 MAP3K3 NAGA RAP2B TOP1MT NR2F6 PLEKHG3 RNASE1 AP1S1 LMAN2L FLYWCH2 PIGS KANTR CTTNBP2 CASP2 C1GALT1 SLC26A11 CENPT SNX29 NFAM1 MBTD1 RBP7 PITPNM1 TNRC18 CLCN4 INO80E RASSF7 SCARB1 LRRC27 GIMAP8 GPR161 MIF4GD QSER1 PPP1R26 DNASE1L1 LPCAT4 ATP6V0D2 LDLRAP1 RGL3 KLHL30 TEF RAB11FIP4 LNPEP C12orf76 IL17RA ZNF879 TMEM121B PRAM1 ZNF341 FPR3 DRC10 ARHGAP22 SDC3 NT5DC2 SNRNP25 CBX7 TMT1A UBASH3B DBNDD2 SERINC2 PCCA GPN3 GLUL CENPE C5AR1 IFT140 ANKRD55 LYRM9 CAST TMCO4 APOBEC3C ALDH2 DSN1 PPARG CLMN RUNX3 FCGR2C SPATA6 FCGR3A GLRX ATP1B2 ANKRD13D ADRA2A TSC2 PBX3 MARCHF8 TBC1D10C KCNJ15 RABEP2 GGN SLC25A20 IL5RA COPG2 CMTM7 ADAMTS10 TWF2 TSPO SPIRE1 SIPA1L3 DNAL1 CRYBG3 UBXN10 ZNF808 SMARCD3 RASGRP4 ZBTB47 RHOB MSRB2 ZDHHC20 CDKN1C TGFBR1 HS2ST1 SSBP3 NUAK2 STAU2 PHACTR4 SYT6 WDR54 BRD3OS C19orf38 GPR82 SNTB2 IMPA2 GALK1 CASTOR1 ZBTB14 RGS19 BNC2 GOLM2 GPBAR1 ZNF93 FBXO32 ITGAE FZD5 MBOAT7 CHRNB1 RPA1 CELSR2 STK38 SCPEP1 SSH2 CASP10 AIFM3 PELI2 NTHL1 PDK4 GPRIN3 LETM2 UNC5B CCDC134 CDH26 IPCEF1 FBXO25 M1AP TBC1D22A SIGLEC11 ZNF658 IDH2 NKD1 RGS12 SERGEF VCAN KDM1B HSD17B14 MICAL2 BBS12 HLA-DMB THAP8 THBS2 OSBPL5 DIS3L PTPN21 HDHD5 SERPINI1 OSGEP CLCN1 RFNG PSTPIP1 DEMA1 TGM2 MORN2 ORAI3 FUCA1 NRM TACSTD2 SIPA1 ZNF184 RIPOR1 GRIN2D OTULINL RCOR3 NUSAP1 NOG OLFML3 SIRPB2 MXD4 PRR15 SLC22A5 GPATCH11 DENND11 WWC3 MAST3 ABHD14B ANKRD39 CAMK2D TMEM218 RNF44 RRM1 ACTL10 CACNA2D3 ARL6IP5 PNPO DOK2 DAGLB GAS2L3 CARD14 KHK H2AC6 ZFP69 ABRAXAS1 KMT5C BRAT1 FGF11 ARL11 RPS6KA2 HAL PLOD1 CD101 P3H1 GOLGA8H CYSLTR2 TMEM101 FYB1 RALGPS1 SETDB2 TMEM94 SMAD6 GATAD2B ME2 EXOC3L1 NMNAT2 CD84 TNS1 IFFO2 SNX2 CD302 C11orf21 MTMR8 CD72 SLC22A4 PRICKLE3 MAP4K3 TMEM273 PPT1 ZNF404 PRDM16 NNT LMBRD1 ZBTB4 TCAF1 CHSY1 TPK1 AGPAT1 ST3GAL5 TACC3 ATP5IF1 SERINC5 GID4 DPCD FAM131B TTYH3 SNTA1 PROC AAMDC IL17RC AP1G2 TSC22D3 WIPI2 ACP5 RUFY4 ITSN1 FBXL4 ENTPD1 ZNF503 CEP295 FCN1 CRTAP CD300C CD163 IFT81 LOXL3 PLPPR3 PIK3R2 TEP1 ZNF443 OLFM1 SH3BP4 HEMGN APOC2 EHMT2 CD9 MICALL2 SLC17A5 SCIMP CHKA CIB1 PLEKHA6 TRAM2 NCKAP5L TDRD3 GPRIN1 CD1E MYADM SCAMP4 MAPK9 PCMTD2 TAX1BP3 SKA2 GSN CAMKK1 CALHM3 DHRS1 THEMIS2 FBN2 HAUS4 GPR162 RELL2 KCNAB2 PKD2L1 VPS45 SLC46A2 HSDL2 ZNF124 PFKFB4 PALLD BORCS6 MILR1 KLF16 RTL5 NOTCH3 PEX11B ATP5MC2 PNPLA2 AURKA TGM5 SULT1B1 NCOA2 AHCYL2 USP28 EFNA4 NEK4 SIMC1 KIAA0513 ATP10A ITGB5 HSPB1 ATOSB ST6GAL2 STK39 FAM53B DOCK10 TINAGL1 A2M TMLHE LRRC46 SHCBP1 CCDC112 VPS41 DCHS1 ESRP2 ATP7A TMEM107 ARG2 APOBEC3A SEMA6C GLB1 H2AC25 CDK5 DEF6 PWWP2B WDR81 JHY NPEPL1 SSBP2 RCBTB1 GDPD3 GPNMB ST6GALNAC4 LSP1 FUT7 DBP EID1 TMEM63A FBXO27 SAMD15 SPRY2 CTNNAL1 PPM1L PARD6A CBX2 CNPY4 ABI3 ABCG2 SLC16A5 SLC44A1 MPZL2 PCYT1B CTIF SAMHD1 HSD17B11 RUSC1 TUBGCP3 FAT4 MBP KBTBD7 HPS3 MPEG1 PXMP4 IGFBP3 TTBK2 YWHAH CPOX CACNA1A KCNJ5 FKBP9 ARRB2 TMEM102 ZMYM3 DDHD1 SLC29A3 POMT2 LDHD CILK1 GTF2I GTF2IRD1 KIR2DL4 ASAH1 SLC8A1 PLEK2 CCDC15 ALMS1 TFCP2L1 CD300E ABHD8 ZBTB7B PRSS36 GIMAP2 PRKG2 AKNA HSD3B7 GIMAP4 ZFP14 SPATS2 EEIG2 RERE LRFN1 SGO2 SLC12A9 UHRF1 S100A2 HHEX CLTCL1 VCL GPA33 UBE2R2 TBC1D9B IQSEC2 L3MBTL1 UBXN2B EPHB6 PHF23 ASB13 HK1 PMFBP1 BBS1 DCLRE1B HMGB1 OCEL1 AUH NAPRT IL31RA MGAT4A RASAL2 TMEM45B CYTH4 RBM41 EIF2AK4 KCTD6 PPIL3 PIGM JUND TMEM39B H3C4 KLHL6 APBB1IP CCDC69 SLC2A8 HAGH NAA40 MAN1C1 SHISA4 SPINT1 MAN2A2 HENMT1 TLR7 TMED8 SAP30 TOB1 CLEC9A SLC49A4 KIF11 CLSTN1 TMEM52B AP2S1 SPAST CMTM4 SCNN1A SHB SPRED1 NIPAL2 YPEL4 DISP1 ZNF618 ABHD10 CD244 EPHB3 DERA MRTFB UACA ZBTB42 DNMBP TUT4 POLR3GL CRAT ZNF555 ZBTB3 RSRC1 GASK1B CORO1A ARVCF ZNF33B EFNA3 RNF187 TACR2 TMEM144 MAPKAPK3 SH3BP1 VLDLR JKAMP RSPH3 CPNE7 CDH6 ARHGAP9 EVL PALD1 STS FLRT2 PIGN ZNF75D CEP162 HASPIN HDAC11 SLC40A1 PAQR3 SPIDR ANKRD22 ERAP2 WDSUB1 ATG9A LPCAT2 NLRP12 CRACDL PRPS2 SLC37A2 CIAO2A UBL7 FIG4 ZNF500 EVI2B ATOH8 ZNF385A KCNMB4 TRPM4 SLFN12 MFNG MAST2 AKAP13 PDSS2 HACD4 GIT1 CORO2A MSR1 CKLF ALKBH7 PDE1B ZNF823 EFHC1 CPNE2 CAPN5 MTIF3 HSPBAP1 ASGR1 FRRS1 PARP16 SLC43A1 SIGLEC12 LRRC26 SLC23A2 RTL8B FFAR4 PAGR1 TDO2 KLHL26 BRD3 SNX27 LMNA TSPAN4 QTGAL AP2A2 TTC13 PEX11A DPY30 WHRN KIZ IPO8 TANC2 IGIP PRRG4 DAB2 TASL S100PBP LCAT CYP2S1 ABHD11 CLEC10A HFE SRGAP2 BRICD5 INPPL1 PIAS3 NCEH1 CNPY3 COL15A1 HERC2 FOXP4 DHRS9 GNGT2 LPAR6 KCTD12 DOCK2 GABPB2 TLR10 CKS1B BRCC3 UVRAG PDK2 CALHM2 ZNF835 TRIM62 CD180 TEX2 BEGAIN DGCR6L TMEM143 TMEM169 ARRDC1 WIPI1 PTK2B ITPK1 C3orf80 TCAIM C14orf93 SLC38A6 THOC3 ZMAT3 POLR3K SH3TC1 RNF130 KLHL24 TET1 ING4 STARD13 KIAA1328 MRI1 ACAT1 PGPEP1 FHL3 BUB1B RIMBP3 LTA4H ATAD2 TTLL5 ARMC7 LCLAT1 FHOD1 KCNC3 SCN4B SHMT1 HPCAL1 NAALADL1 ATAD5 C18orf54 FAM135A STIM1 TM6SF1 PDS5B PARVG DIPK2A FAM78A ZNF358 EVI5 LASP1 TMEM160 ST14 ATM ROGDI SFXN3 IER5L RAI14 FPGT SKI WIPF1 RFXAP ATRN CREB3L1 P2RY11 SSC4D GFRA2 OMA1 NDRG2 ZNF862 ANKRD50 CELF2 TTC9 TK2 STYX PAIP2B CCPG1 MIA2 SAC3D1 MR1 RIN1 CLEC1A FAM24B TCEA2 CTSD FCHO1 KANK4 RGS14 DOK1 PPP2R5C SAXO4 ZNF491 STING1 CD99L2 TLR6 VKORC1 PGM5 TESK2 CATSPER1 ATP8B3 COL8A2 S100Z ADAM28 CYSLTR1 CAMK2G HSBP1L1 DYRK2 TRIM34 RASA4 CDK19 EFNB1 RAB3D UTRN MARCHF1 HOXA9 DNAAF4 PXN SLITRK4 RNASE2 TLR5 TBC1D31 ZNF205 HYAL2 ITGAM MEF2B MYORG TRERF1 NISCH EFCAB11 BAD CCDC28A SYN2 PLCB2 ZFP36L1 RTN3 PLP2 CD300LF PGBD5 VSTM1 ITIH1 LINGO3 DSTYK HGF HS3ST1 RPS6KA5 ADD3 B3GNT8 PACS2 ZFYVE9 ZFHX3 FGD5 FAM217B SP140L EDNRB TIPE2 KLHDC3 IQGAP3 YEATS2 P2RY13 RNF168 IFNGR1 MMS22L DCLRE1C NDST1 TBCD SARAF ZNF185 ZNF395 MVB12A JAK2 MINK1 B3GALNT2 KCNQ1 IFT25 GALNT2 NARF ECT2 ALOX5 PCNX2 GPC2 EVI2A IDH1 LZTS2 FLI1 CAPS2 THYN1 PITPNM2 FBXL20 SLC41A3 SRGAP2B MMP17 SSBP4 C16orf54 OSBPL7 TMEM87B ANKH CKAP2 MOSPD3 ACSS1 SCAP GPSM2 FAM114A1 LIMK1 MAML3 RNPEP ZNF219 NINJ2 MPG PGBD2 CFAP119 CRYL1 FLYWCH1 MYLK4 PTPN18 CMBL SDS AP2A1 EID2B SLC2A13 APOC1 RBL2 BBS2 KIF16B LPIN2 ZDHHC12 FOXO4 HDAC7 AMPD2 FBXO9 CSF1R PPP1R12B NDUFS8 PTPRH SPSB3 OSBPL11 SCRN2 RNF217 TSPAN17 STMN3 ACSS2 NEURL1B BMP2K TMEM231 IDS CBX1 DHRS3 CC2D1A WAS TUBB3 RUMY1 ADK ARRDC2 PYGL SPTBN1 TUBA1A BACE1 TMEM256 ZNF846 LYPLAL1 PLXNA2 TIMP2 ADSS1 GINS1 JPT1 ARMCX2 NUDT16 HEXB RREB1 MYO18A GANC ATP13A2 CCDC13 TBC1D24 REPS2 CNR2 NMNAT1 ARPIN PRR11 TIMP3 TCEANC2 DACT3 PHKG2 ADCK5 SLC22A15 RAB42 CAPS RNASEH2A TXNDC2 ZNF34 SMIM14 TRIM6 CCR9 PPP2R5B MPC1 NLRC4 ZMIZ1 ZNF69 PRELID3A RPS6KA4 HDAC4 LEPROTL1 ARHGAP30 TMTC4 NATD1 EPB41 ASAP3 GLT1D1 DDAH2 ICMT RASA1 GABARAPL1 ATG16L2 GPR146 CRISPLD2 GRK2 TTC7A PREX1 PNPLA6 CASP8AP2 INCENP HACD2 ZNF683 INSR PFKFB2 LPCAT3 SLC27A4 CTDSP2 ZNF546 ABHD2 FGD4 CSPG4 LY6E KIAA0319 STAB1 SIDT2 BST1 BTBD9 NSD3 SNAI3 COTL1 COX14 DPY19L1 RFX1 MAPK14 XPO7 ZDHHC7 MAVS KCNJ10 PPP1R9B STX6 LIX1L COLQ MIMS2 STAC3 CEP76 ADORA3 BBC3 MANEA YPEL3 B4GAT1 TOM1L2 GRAMD1C CASP8 SPATA7 ZNF630 ACACB RDH11 TMEM92 HMGB2 RGS17 SCARB2 MON1A PLD3 CDC25B GALK2 INAFM2 MPST ATG4C LIN7B MAP3K21 PUSL1 ZNF836 SYT11 PODNL1 S100A16 NCAPD2 VAT1 CABLES1 IFI30 SHPK HAUS1 TTLL12 PHOSPHO1 SPHK2 DGLUCY CD34 GIMAP7 LDB1 ASRGL1 SNX15 RNASE6 SMARCA2 TNNI2 FABP4 PHTF1 ADCK1 ITGAL RPH3A LRRC75A DISC1 SHTN1 CREB5 DLG4 ANTXR1 TRIM7 SHISAL2A DIRAS1 HOMER2 RCN3 POLD4 TMUB1 PKIB MXI1 FN1 GRIN3A CABIN1 ARHGAP27 CALHM6 CASP6 CCDC9B VSIR LAMTOR2 SYK PTGDR2 SLC27A1 FGL2 MAPK3 TPGS1 NRG1 BCKDHA ALDH6A1 FCGR3B INKA2 LIN9 ZFTA BBX MCUB CASS4 TNNT1 ANKRD42 GSTK1 TRNP1 CAPN3 JMJD1C PGP RASA3 SPICE1 GIMAP6 NFIA C15orf62 RHOT1 PGM2 ZNF554 SUFU MAP2K5 UCN2 SPATA33 TRMT2B ZBED3 PSIP1 ECI2 GRAP COQ8B AMOT XYLT1 EPOR CLEC7A NOXA1 AKAP9 CDH5 DOCK5 TRIM3 HEXD ARHGEF9 BMF IGF2BP1 APOL4 TMEM164 PLSCR3 MINDY2 VWF BRI3BP DUSP19 ALDH3B1 CDIPT RPUSD3 SRPK2 ARL3 LIPA GTF2IRD2 RGS3 SEC16B UCP3 PAFAH1B3 IFT52 TAGLN SLC2A4RG CALM2 KCTD17 SASH3 GNMT DNAJC4 MED25 NACC2 ZNF112 C1orf162 SNX24 ARHGAP45 RAB34 APAF1 CD163L1 SUN2 SLC68A1 ULK3 MAGEE1 PECAM1 RACGAP1 SELENON XYLT2 FAM220A NICOL1 KIF24 CPPED1 YIF1B SMYD4 ACBD5 CYP1A1 NME3 YPEL2 TMEM170B PDLIM4 FAM168A KIF22 C5AR2 PTPRO CCS ERMP1 LYL1 PAQR8 GET1 SMYD2 ANXA11 BPNT1 GIPC1 RECK HEATR5A RASAL1 MERTK CATSPERE ZNF691 VANGL1 DNMT1 OSBPL1A SECTM1 CYB5R5 KIAA0930 DENND6B MAP3K2 RHOBTB2 AHNAK2 GDPD1 PRR12 PRUNE2 NTAN1 ITGA11 GTPBP3 ENOX2 L1TD1 CD37 PDHB MCM5 PLPP7 FES TMEM254 HMOX1 PRR33 USF1 VPS26B VIPR1 PGAP3 DEPTOR SLAMF8 NAGS DRAM2 PAAF1 TNFRSF11A IL13RA1 SHANK3 ADAP2 NREP ANKRD44 COLEC12 RASSF2 SLA RFX2 MPPE1 LRP1 CHST13 TLDC2 LMO7 ZNF575 NEK10 VMAC SALL2 LMO2 CST6 OR2W3 DZIP1L MS4A6A MS4A4A DAG1 GNAI2 FAM13A ANKZF1 RNPEPL1 SCIN RMDN2 TMEM134 VAMP5 MLXIP ABCD3 SERAC1 ZNF519 RANGRF PRIM2 FGD6 SMIM8 FBXO41 FAM185A AIF1 CCR2 TPCN1 ZNF133 SIGLEC16 TSHZ3 COLGALT1 ZNF497 F11R RAB11FIP5 ANKMY1 ZNF652 TAB1 TMEM50B CDA ZNF786 DUSP18 TIMP4 CARF CYBC1 TLN2 CIPC SIPA1L2 CTSB P3H3 STK24 TIPE3 FBLN5 DRC3 MSRB1 PDK3 LTBP2 SHROOM4 FREM1 NUMA1 DUSP7 PSRC1 SULF2 ENG ST8SIA4 JDP2 IFT54 TMEM106B MAP3K14 MRE11 CROT DGKA VSIG4 KLC4 RMND5A SDHAF4 SOX12 CUEDC1 NHERF2 ELP4 CDK18 UBAC1 KCNMA1 PYCARD DNAJC13 TMEM14C SYNJ2BP ITGA4 TM7SF3 CARD9 SLC66A3 SDSL PEAK3 CPED1 FCRL6 MTSS1 A1BG PAOX SIGLEC7 MTX1 CLN6 ABHD3 ZNF467 PPP2R5D MID1IP1 XXYLT1 PKP4 UNC13B NCAPD3 SIRPD HSPA6 COL23A1 ZNF490 RNF166 DGKE CYBRD1 SLC22A16 MRPL34 SLC26A6 DUSP23 NHSL2 RDH12 PLEKHH3 SLC25A14 ENC1 S1PR3 CTNNBIP1 ZNF57 TNRC6B WDR91
